Paper: PMC3363133
Gene lists read by software from the paper's tables and supplementary files (Rummagene). Names were converted to human gene symbols, whatever the organism studied; row order is not kept.

Column: dmso-5-101.nxml--Gene
Caption: To date, there are mutations in at least nine different genes (**Table 1**)  Classification of single gene mutations resulting in monogenic diabetesHNF1AGCKHNF4AHNF1BINSIPF1NEUROD1CELPAX4
Genes (9): CEL, GCK, HNF1A, HNF1B, HNF4A, INS, NEUROD1, PAX4, PDX1
